Paper: PMC7649122
Source: Rummagene, which extracts columns of genes from supplementary tables. Genes are given as human symbols even where the study used another organism, and not in the table's order.

Column: fimmu-11-557586.nxml--Unnamed_0
Caption: or good prognosis was associated with high or low levels of these chemokines ( **Table 2**)  Key chemokines associated with myeloid cell homing and cancer prognosisCCR2CCR5CCR1CX3CL1CXCR2CXCR5
Genes (5): CCL2 CCL26 CXCL13 CCL5 CCL15

Column: fimmu-11-557586.nxml--Unnamed_1
Caption: or good prognosis was associated with high or low levels of these chemokines ( **Table 2**)  Key chemokines associated with myeloid cell homing and cancer prognosisCCR2CCR5CCR1CX3CL1CXCR2CXCR5
Genes (6): CCR1 CCR5 CXCR2 CX3CL1 CCR2 CXCR5
